Gene lists read by software from the paper's tables and supplementary files (Rummagene). Names were converted to human gene symbols, whatever the organism studied; row order is not kept.

Genes (6): ATN1 FOXP4 MINK1 PAX2 PDX1 POLR2A
Column: KBIE_13_2056824.nxml--Predicted_target_genes_using_miRDB_database; KBIE_13_2056824.nxml--Predicted_target_genes_using_miWalk_database; KBIE_13_2056824.nxml--Common_target_genes_predicted_by_two_databases
Caption: genes of hsa-miR-4723-5p were predicted. Five representative target genes of hsa-miR-4723-5p are shown in **Table 2**  Some representative target genes of hsa-miR-4723-5pPDX1PAX2POLR2AATN1FOXP4MINK1

Paper: PMC9162010
